Source: Rummagene, which extracts columns of genes from supplementary tables. Genes are given as human symbols even where the study used another organism, and not in the table's order.

Genes (8): BBS4, CCDC66, CEP131, CEP290, CEP72, MIB1, OFD1, PCM1
Column: 42003_2023_5676_MOESM4_ESM.xlsx-Fig_2-Unnamed_1; 42003_2023_5676_MOESM4_ESM.xlsx-Fig_2-Unnamed_14
Caption: Numerical source data for all charts and graphs can be found in Supplementary Data **1**  Supplementary data 1

Genes (385): AAAS, ABRAXAS2, ACADS, ACTR1A, ACTR1B, ACTR8, AK6, AKAP9, AKNA, ALMS1, APC, APEX1, ARHGEF7, ARL2, ARL2BP, ARL3, ASPM, ATP6V0D1, ATP6V1D, AURKA, AURKB, BBS1, BBS4, BBS7, BCAS2, BCCIP, BCL2L1, BICD1, BICD2, BOD1L1, BRCA2, C2CD3, C2CD5, CAMSAP3, CAPN7, CCDC14, CCDC15, CCDC22, CCDC61, CCDC77, CCDC88A, CCDC88C, CCNB1, CCNB2, CCNE1, CCP110, CCT4, CCT5, CCT8, CD2AP, CDC16, CDC20, CDC27, CDC42, CDC45, CDK1, CDK2, CDK5RAP2, CDK5RAP3, CDK6, CDKL5, CENATAC, CENPF, CENPU, CEP120, CEP128, CEP131, CEP135, CEP152, CEP162, CEP170, CEP192, CEP250, CEP290, CEP350, CEP41, CEP43, CEP44, CEP55, CEP57, CEP63, CEP70, CEP72, CEP76, CEP78, CEP85, CEP85L, CEP95, CEP97, CETN2, CETN3, CFAP58, CHD3, CHD4, CHEK1, CIRSR, CKAP2, CKAP2L, CKAP5, CLASP1, CLIC4, CLIP1, CNOT6, CNTROB, CPAP, CROCC, CSDE1, CSNK1A1, CSNK1D, CSPP1, CTDP1, CTNNB1, CTNNBL1, CTSC, CUL3, CYLD, DCAF12, DCAF13, DCTN1, DCTN2, DCTN3, DCTN4, DCTN5, DCTN6, DDHD2, DDX11, DDX3X, DENND1C, DHX9, DIS3L, DLGAP5, DNM2, DPF2, DTL, DYNC1H1, DYNC1I2, DYNC1LI1, DYNC1LI2, DYNC2I2, DYNC2LI1, DYNLL1, DYNLL2, DYNLRB1, ECPAS, EMD, ERC1, ESPL1, EXOC4, EXOC7, EYA3, FAM161A, FBXW11, FLCN, FLII, FLOT1, FRMD8, FSD1, G6PD, GEN1, GIT1, GLE1, GNAI2, GNAI3, GPAA1, GSK3B, H2AX, HASPIN, HAUS1, HAUS2, HAUS3, HAUS4, HAUS5, HAUS6, HAUS8, HDAC6, HK2, HMBOX1, HMMR, HNRNPU, HOOK2, HOOK3, HOXB4, HSF1, ID1, IFT140, IFT22, IFT25, IFT27, IFT56, IFT88, ILRUN, IQCB1, IST1, ITSN2, JTB, KATNA1, KATNB1, KEAP1, KIF15, KIF20B, KIF23, KIF2A, KIF2C, KIF3A, KIF3B, KIF5B, KIFAP3, KLHL12, KLHL22, KNSTRN, LCK, LEO1, LIMK2, LRIF1, LRRC45, LUZP1, MAD1L1, MAP1S, MAPKAPK2, MAPRE1, MASTL, MCM3, MDH1, MECP2, MFAP1, MIB1, MID1, MIEN1, MKS1, MPLKIP, MPP1, MVB12A, MZT2B, NAA40, NDC80, NDE1, NDEL1, NDN, NDRG1, NEDD1, NEK1, NEK2, NEK9, NIN, NIT2, NLRC3, NME7, NPHP4, NPM1, NUBP2, NUDT21, NUMA1, NUP62, NUP93, ODF2, OLA1, ORC2, PAFAH1B1, PCGF5, PCLAF, PCM1, PCNA, PCNT, PDE4DIP, PELO, PHAX, PHF1, PIBF1, PJA2, PKN2, PLEKHA7, PLK1, POC1A, POC5, PODXL, PPP1R12A, PPP1R35, PPP2R3C, PPP2R5A, PPP4R2, PPP4R3B, PRKACA, PRKACB, PRKAR1A, PRKAR2A, PRKAR2B, PRKCQ, PSEN1, PSMA1, PSMB5, PXK, RAB23, RAB8A, RABEP2, RABGAP1, RABL2B, RABL6, RAD18, RAD51D, RANBP1, RAPGEF6, RASSF7, RBBP6, RBM39, RGS14, RIC8B, RILPL2, ROCK2, RPGR, RPS7, RRP7A, RTRAF, RTTN, RUVBL2, SAC3D1, SASS6, SDCCAG8, SERINC5, SGO1, SIRT2, SKA1, SKA3, SKI, SKP1, SLAIN2, SLC16A1, SLC1A4, SLF1, SMAD4, SNAP29, SNX10, SPAG5, SPAG9, SPAST, SPICE1, SPOUT1, SPPL2B, SSNA1, SSX2IP, STIL, TACC3, TAP1, TAPT1, TBCD, TCP1, TGIF2, TMEM63A, TNKS, TPGS1, TRAF5, TRAT1, TRIP4, TSEN2, TTC19, TTC8, TTI2, TUBE1, TUBG1, TUBGCP2, TUBGCP3, TUBGCP4, TUBGCP5, TUBGCP6, TXNDC9, UBN1, UBR4, UNC119, UPF3B, USP20, UVRAG, UXT, VPS37A, VPS4A, VPS4B, WDR13, WDR35, WDR62, WRAP73, WRN, YPEL5, YTHDF2, ZBED1, ZBTB1, ZFYVE19, ZFYVE26
Column: 42003_2023_5676_MOESM4_ESM.xlsx-Fig_2-Unnamed_2
Caption: Numerical source data for all charts and graphs can be found in Supplementary Data **1**  Supplementary data 1

Genes (481): ABCA5, ACO2, ACOT13, ADAMTS5, ADCY6, AFAP1, AHNAK2, AIF1L, AIP, AK3, AKAP8L, ALCAM, ALDH1A1, ALDH2, ALDH7A1, ALG5, ALKBH3, AMBRA1, ANK3, ANKRD46, ANO6, ANTXR2, ANXA6, APP, ARHGEF10L, ARL15, ARL4C, ARL6IP5, ARSA, ASAH1, ATP6V0C, AXL, BASP1, BCAM, BCKDHA, BCKDHB, BCL2L1, BICD1, BLOC1S5, BST1, BST2, C4B, CA13, CACNB3, CADM1, CALD1, CASP12, CAV1, CAVIN1, CBR3, CBS, CBX5, CCDC68, CCN2, CCNB1, CDA, CDC34, CDC42EP3, CDH1, CEBPB, CELF2, CENPO, CENPP, CENPQ, CENPU, CEP131, CERS5, CGAS, CGNL1, CHKB, CHMP6, CISD1, CISD3, CKB, CLDN4, CLN5, CLTB, CMC1, CNNM2, COBL, COL4A2, COL4A5, COQ10B, COTL1, CPOX, CRELD2, CSTB, CTBS, CTH, CTSH, CTSZ, CUL7, CYB5R1, CYB5R3, CYP2S1, DAPK3, DCAF8, DCLK1, DCLK2, DDX17, DDX3Y, DEK, DGKH, DHCR24, DHFR, DIP2B, DNM3, DNPH1, DPYSL2, DPYSL5, DSC2, DSP, DSTN, DTD1, DTD2, DTX3L, DYNC2H1, DYSF, ECH1, ECHDC2, ECI2, EEA1, EFCAB14, EFCC1, EGFR, EHBP1L1, EHD1, EIF4B, EMB, EML1, ENDOG, ENO2, EPB41L4A, EPCAM, EPN3, EPPK1, ERGIC1, ERRFI1, ESCO1, ESRP1, ESYT1, ESYT2, ETFDH, EVPL, EYA3, F3, FADS2, FAM3C, FBH1, FDFT1, FERMT1, FILIP1L, FMNL3, FNBP1L, FST, FYTTD1, GALC, GALNS, GALNT12, GALNT3, GALNT7, GBP2, GBP4, GBP7, GDI2, GGA1, GGPS1, GJA1, GKAP1, GLS, GMNN, GMPR, GNAI1, GOLM1, GOLM2, GOLPH3, GPC4, GPD1, GRAMD4, GRB10, GRPEL2, GRSF1, GRTP1, GSTO1, GTPBP1, GULP1, H1-0, H1-1, H2AC15, HDAC6, HELZ2, HERC6, HEXA, HEXB, HK1, HSF1, HSPA1B, HSPA4L, HUNK, IAH1, IBTK, ICA1, ICE1, IFI30, IFI35, IFIH1, IFIT1, IFIT2, IFIT3, IGSF3, IL1RN, IMPDH1, IRF6, IRF9, IRGM, IRS2, ISG15, ITGA1, ITGA2, ITGB6, ITGB8, ITIH3, IVD, JMJD6, JMY, KLHL9, LCN2, LDHB, LDLR, LEMD2, LETMD1, LGALS1, LGALS3, LGALS8, LIMA1, LIPA, LMAN2, LMCD1, LMNA, LONP1, LRATD2, LRP1, LRP2, LTBP3, LXN, LYST, MACROH2A1, MACROH2A2, MAGED1, MAGED2, MANBA, MAP1B, MAP2, MAP6, MAPK8IP3, MARCKS, MARK2, MCAM, MECOM, MECP2, MGA, MGRN1, MIA2, MINPP1, MLYCD, MME, MOCOS, MPP7, MSH3, MSLN, MTCL3, MTDH, MTG1, MTX3, MYH14, MYL6B, MYO5C, MYO6, NAA40, NAB2, NACC1, NADK, NAGK, NCAM1, NDUFAF2, NHLRC3, NIPSNAP2, NMI, NOL12, NOL3, NOLC1, NPC2, NPEPL1, NPR3, NQO2, NRP2, NUDT17, OASL, OAT, OBSL1, OGDHL, OPTN, PABPC4, PACSIN2, PANK3, PARP14, PARP8, PARP9, PARS2, PCBD2, PCM1, PDE4B, PDP2, PFDN1, PFDN4, PFDN5, PFKFB3, PFKM, PFKP, PGAP1, PGM1, PHF2, PHGDH, PHYHIPL, PICK1, PIH1D1, PKP2, PKP3, PLAU, PLCD1, PLEKHH3, PLEKHO2, PLIN2, PLPP3, PODXL, PPIC, PPL, PPM1L, PPP2R3A, PPT1, PPWD1, PTER, PTGFRN, PTGS2, PTMS, PTPMT1, PTPRE, PZP, RAB31, RAB32, RAB3IP, RALA, RAP1GAP2, RASSF2, RBFA, RCN1, RDH11, REL, RFK, RGS19, RHOB, RHPN2, RIGI, RIOX2, RIPK3, RND3, RPAP3, RPS6KA4, RPS6KA5, RRAD, RRBP1, RRM1, RSAD2, RTP4, S100A10, S100A13, S100A6, SCAMP1, SCEL, SDC4, SDCBP, SDHB, SEC14L2, SELENON, SEMA3A, SEMA3C, SENP1, SEPTIN4, SEPTIN9, SERF2, SERPINB5, SFN, SFR1, SFXN1, SH2D4A, SHTN1, SIRT2, SIRT5, SIX1, SLC11A2, SLC25A10, SLC25A19, SLC25A24, SLC29A1, SLC38A2, SLC6A9, SMARCC1, SMN1, SMPD1, SNTA1, SNX18, SNX7, SORCS2, SORT1, SP1, SPATS2, SPRR1A, SQOR, SREK1IP1, SRR, STAMBPL1, STAP2, STARD10, STAT1, STAT2, STYK1, SUB1, SUCO, SULT1C2, SUMF1, SUN2, SYNE3, SYNGR3, SYNPO, TACSTD2, TAGLN, TAP2, TARBP2, TATDN1, TDRKH, TEP1, TFCP2, TGFBR2, TGM2, THBD, THBS1, TLR2, TMLHE, TMX1, TNIP1, TPMT, TRAF1, TRIM25, TRIM47, TRIP13, TRIT1, TROAP, TSPAN6, TSPAN8, TTLL4, TUT1, TUT7, TWNK, UGDH, UIMC1, UNC5B, USP25, UTP23, VILL, VNN1, WBP2, WLS, WRNIP1, WWC1, YBX3, YWHAZ, ZBTB21, ZBTB35, ZFPM2, ZFYVE1, ZFYVE16
Column: 42003_2023_5676_MOESM4_ESM.xlsx-Fig_2-Unnamed_7
Caption: Numerical source data for all charts and graphs can be found in Supplementary Data **1**  Supplementary data 1

Genes (807): AARS1, AARSD1, AASS, ABAT, ABCB8, ABHD5, ACAD10, ACAP1, ACOX1, ACY1, ADA, ADA2, ADARB1, ADD1, ADH5, ADI1, ADSL, AEBP1, AFDN, AFG2A, AGA, AGAP3, AGTRAP, AHCYL2, AIG1, AKNA, ALKBH7, ALOX5AP, AMMECR1L, AMPD2, AMPD3, ANKMY2, ANKRD44, ANXA3, AP2A2, AP3B2, AP3S2, APEH, APEX1, APLF, APOBEC3C, APOBEC3D, APPBP2, ARB2A, ARHGAP15, ARHGAP25, ARHGAP4, ARHGAP9, ARHGEF1, ARHGEF12, ARHGEF18, ARHGEF2, ARPC1A, ARV1, AS3MT, ASB1, ASIC1, ASNS, ATL2, ATP13A3, ATP2A3, ATP6AP1, ATP6AP2, AZGP1, AZI2, B4GALNT1, BACC1, BAK1, BCDIN3D, BCL11A, BCL9, BDH2, BET1L, BICRAL, BIN2, BLVRB, BMP2K, BOLA1, BOLA3, BORCS6, BRI3, BTG3, C7orf25, C9, CALB2, CALCOCO2, CAMK1D, CAMLG, CAPG, CAPN5, CAPRIN1, CARS2, CASP10, CASP7, CC2D1A, CCDC117, CCDC15, CCDC88A, CCDC93, CCND3, CCNDBP1, CD1B, CD1C, CD1D, CD1E, CD247, CD28, CD38, CD48, CD53, CD7, CD82, CDH2, CDK6, CDKN2AIP, CDKN3, CENATAC, CEP128, CEP152, CEP170, CEP70, CEP83, CEP97, CFAP97, CHD1, CHD2, CHD3, CHD7, CHEK1, CHEK2, CHI3L2, CHKA, CHST12, CHURC1, CKAP4, CKAP5, CLCC1, CLIC1, CLYBL, CMPK2, COA5, COBLL1, COMMD10, COMMD5, COMTD1, COPS7A, CORO1A, CORO2A, CORO7, COX18, COXFA4, CPNE1, CPPED1, CPT1A, CROCC, CROT, CRTC3, CSK, CST7, CTNNB1, CTSB, CTSG, CTSV, CTSW, CUTC, CYBRD1, CYP51A1, DBNL, DCTD, DDAH2, DDX60, DENND11, DENND1C, DERPC, DGKE, DGKZ, DHRS7B, DHX40, DIS3L, DLX1, DMXL1, DNAJB14, DNAJB2, DNASE2, DNMT3A, DNMT3B, DNTT, DOK2, DPP7, DPYD, DTWD2, DYNC1I1, EAPP, EBF3, EEF1AKMT4, EEF2, EFEMP1, EIF2B4, EIF4A2, EIF5B, ELF2, ELL, ELOF1, EMC9, EML2, ENDOD1, EPHA3, EPM2AIP1, ERAP2, ERBIN, ERCC2, ERCC8, ERN1, ESCO2, ESPL1, ETS1, EVL, EXOG, FAAP100, FAM120C, FAM171A2, FAM53B, FAR1, FBLN2, FBXL17, FBXL6, FBXO9, FBXW4, FBXW9, FCGRT, FCHO2, FCSK, FDPS, FER, FKBP8, FLNB, FLOT1, FLOT2, FLVCR1, FRK, FRYL, FSAF1, FSCN1, FTL, FYB1, G3BP2, GABARAPL1, GANAB, GARS1, GAS2, GAS7, GATD1, GCAT, GFM2, GFRA1, GIMAP1, GIMAP4, GIMAP6, GIMAP7, GLCCI1, GMFG, GMPPB, GNAS, GNB5, GOLGA2, GPAT3, GPRASP3, GPX4, GRAP2, GRK3, GSN, GSTCD, GSTM3, GTSF1, H2AX, H6PD, HACD1, HAPSTR1, HCLS1, HDGF, HDHD2, HECTD1, HFE, HGH1, HK2, HLA-B, HLCS, HMGCR, HMGCS1, HMGXB4, HNRNPLL, HOMER3, HOOK2, HPF1, HPS4, HSD17B12, HSD17B7, HSPD1, HYCC2, ICAM2, ID1, IDH3G, IFNAR2, IFT122, IFT140, IGLL1, IKZF3, IL16, ILK, INA, INSR, IQGAP2, IRGQ, ISG20L2, IST1, ITFG2, ITGA5, ITGA6, ITGAL, ITK, ITM2A, ITPR2, ITPRIP, ITPRIPL1, JARID2, JMJD7, JUND, KATNB1, KBTBD11, KCTD12, KDM8, KDSR, KLC2, KLF12, KLHL22, KLHL25, KRI1, KYAT3, LAIR1, LAMP3, LARP1, LARS2, LASP1, LCMT2, LCP2, LEF1, LETM1, LGALS3BP, LIMD2, LIME1, LMO1, LNPEP, LPP, LRRC1, LRRC41, LRRC58, LRRC8C, LRRK1, LRSAM1, LSAMP, LUZP1, MAD2L1, MAGEA4, MAGEA9, MAGED4, MAP2K5, MAP4K1, MAP4K5, MAPK7, MAPK8, MAPRE3, MBIP, MBOAT7, MBP, MCAT, MCCC1, MCL1, METAP1D, METTL1, MEX3A, MFGE8, MICAL1, MINDY3, MKRN3, MLLT3, MOB3A, MOCS1, MPC2, MPP1, MPST, MPV17L2, MREG, MRPL16, MRPL27, MRPL49, MRPL9, MSANTD2, MSRA, MT-CO2, MT-ND4, MT-ND5, MTCH1, MTCH2, MTFMT, MTFR2, MTIF3, MTMR12, MTR, MTRES1, MTRF1L, MTSS2, MVB12B, MYEF2, MYO1G, MZB1, NADSYN1, NAIF1, NARF, NAT10, NCK1, NCKAP1, NCOA4, NCOR2, NDRG2, NDUFB4, NELFB, NEU3, NFATC1, NFATC2, NHEJ1, NHERF1, NIPSNAP1, NKX3-1, NLRC3, NLRX1, NOPCHAP1, NPLOC4, NQO1, NRAS, NSFL1C, NSUN3, NT5C2, NT5DC3, NUDCD3, NUDT15, NUDT22, NUP210, NXN, OGFOD3, OPLAH, ORMDL1, ORMDL3, OSBPL2, OSBPL6, OTUD5, P3H3, PACS1, PACSIN3, PAFAH1B2, PAFAH2, PAK2, PALLD, PARP1, PAWR, PCBD1, PCCA, PCCB, PCK2, PCLAF, PCMTD2, PDCD11, PDHA1, PDIA5, PDK1, PDLIM2, PDLIM7, PECR, PEX1, PEX3, PEX5L, PFKFB2, PFKL, PHF10, PHKG2, PIBF1, PIGL, PIGX, PIK3CD, PIN4, PLCG2, PLCL1, PLEKHA1, PLEKHA2, PLEKHF1, PLOD3, PMS1, PMVK, PNMA2, PNPLA2, POGLUT2, POLG, POLR2L, POLRMT, POU3F2, PPIL1, PPM1H, PPP1R12C, PPP1R3D, PPP1R9B, PRADC1, PRAG1, PRAME, PRKCA, PRKCB, PRMT2IP, PRMT6, PRNP, PRR11, PRR36, PRRC2B, PSAP, PSAT1, PSD4, PSMB10, PSME1, PSME2, PSME4, PSPC1, PSRC1, PTBP2, PTDSS2, PTGR2, PTK2B, PTPN7, PTPRA, PTPRCAP, PTRH1, PXMP2, PXN, PXYLP1, PYCR3, PYGL, PYM1, QPRT, RAB33B, RAB37, RAB3GAP1, RABGAP1, RABIF, RAC2, RAD23A, RAG1, RALB, RALGAPA1, RAP1B, RAP1GAP, RAP1GDS1, RAPGEF1, RARS2, RASAL3, RB1, RBM27, RBM48, RCSD1, RESF1, RFLNB, RGP1, RHOT1, RHOT2, RIDA, RIF1, RILPL2, RIMBP3, RMI2, RNASEH1, RNASEL, RNF13, RNF149, RNF150, RNF168, RNF41, ROMO1, RPGR, RPL22L1, RPUSD3, RRN3, RTL6, RTTN, RWDD4, RXRA, SACS, SAFB2, SAMD9, SAMSN1, SAR1B, SCARB1, SCARB2, SCD, SCD5, SCN3A, SDF4, SELENOH, SELENOO, SELENOS, SELL, SEMA4D, SEMA7A, SEPHS2, SEPTIN1, SEPTIN5, SEPTIN8, SERINC5, SERPINB8, SERPINH1, SESN2, SETDB1, SFT2D3, SH2B1, SH2D1A, SH3BGRL, SH3GL1, SH3GL2, SH3GL3, SH3KBP1, SHFL, SHMT1, SHPK, SIPA1, SIT1, SKA2, SKAP1, SKI, SKIC2, SKIC3, SLAIN2, SLAMF6, SLBP, SLC16A7, SLC20A1, SLC23A3, SLC25A16, SLC25A38, SLC27A4, SLC38A5, SLC39A10, SLC39A3, SLC4A4, SLC5A3, SLC60A2, SLC71A2, SLC75A1, SLC7A11, SLC7A6OS, SLF1, SLFN11, SMARCA2, SMARCAD1, SMIM24, SMPD2, SNAP25, SNF8, SNTB1, SNUPN, SNX17, SNX9, SORBS2, SPAG9, SPART, SPATS2L, SPIN2B, SQOR, SREBF1, SRPRA, SRSF5, SRSF8, SRXN1, SSR1, SSX2IP, STK35, STMN1, STMN3, STT3B, STUB1, STX17, SYVN1, TACC1, TAX1BP3, TBCEL, TCAF2, TCEANC2, TCTN3, TDG, TERF2, TEX30, TFAM, TFB2M, TFDP1, TGM1, THOC7, THY1, THYN1, TIFA, TIMMDC1, TJAP1, TJP2, TLN2, TM6SF1, TMA16, TMED3, TMEM115, TMEM135, TMEM164, TMEM223, TMEM243, TMEM263, TMT1A, TNIK, TNKS, TOPBP1, TP53I11, TRAF5, TRAT1, TREX1, TRIM36, TRMT10A, TRMT2B, TRMU, TSLIG3C, TSPAN13, TSR1, TTC13, TTC39C, TTC8, TUBB8, TUBGCP5, TUSC2, TWF1, TWF2, UAP1L1, UBASH3B, UBE2E2, UBE2H, UBE2J1, UBE2N, UBE2R2, UBOX5, UBR3, UBTD2, UBXN2A, UFD1, UGP2, UNC13D, UQCC1, UQCC5, UROD, UROS, USP13, USP20, USP46, UST, VAMP3, VAMP5, VANGL1, VAV1, VCL, VPS13A, VPS16, VPS36, VRK3, WAC, WAS, WDR19, WDR35, WDR37, WDR4, WDR54, WDR6, WDR74, WFS1, WIPF1, XPA, XYLB, YDJC, YIPF3, YOD1, ZBED3, ZBED4, ZC2HC1A, ZC4H2, ZCCHC3, ZFP3, ZHX1, ZMIZ1, ZNF121, ZNF219, ZNF318, ZNF362, ZNF462, ZNF516, ZNF580, ZNF672, ZNF711, ZNF747, ZNF816, ZNHIT1, ZUP1, ZYX
Column: 42003_2023_5676_MOESM4_ESM.xlsx-Fig_2-Unnamed_11
Caption: Numerical source data for all charts and graphs can be found in Supplementary Data **1**  Supplementary data 1

Genes (6): BBS4, CEP131, CEP290, CEP72, MIB1, PCM1
Column: 42003_2023_5676_MOESM4_ESM.xlsx-Fig_2-Unnamed_23
Caption: Numerical source data for all charts and graphs can be found in Supplementary Data **1**  Supplementary data 1

Genes (6): ABHD17A, CEP83, IMP4, JAZF1, MZF1, RELB
Column: 42003_2023_5676_MOESM4_ESM.xlsx-Fig_2h_and_2i-Unnamed_83
Caption: Numerical source data for all charts and graphs can be found in Supplementary Data **1**  Supplementary data 1

Genes (6): CEP44, H2AZ1, ISL1, PPAN, RTCB, SPTLC1
Column: 42003_2023_5676_MOESM4_ESM.xlsx-Fig_2h_and_2i-Unnamed_84
Caption: Numerical source data for all charts and graphs can be found in Supplementary Data **1**  Supplementary data 1

Genes (7): CCDC77, FABP5, LDB1, MAP2K2, PIGH, PIGQ, RBM39
Column: 42003_2023_5676_MOESM4_ESM.xlsx-Fig_2h_and_2i-Unnamed_85
Caption: Numerical source data for all charts and graphs can be found in Supplementary Data **1**  Supplementary data 1

Genes (7): CIAO2A, GATB, IMP4, MYBL2, NXT1, PDCD6IP, TNNT2
Column: 42003_2023_5676_MOESM4_ESM.xlsx-Fig_2h_and_2i-Unnamed_86
Caption: Numerical source data for all charts and graphs can be found in Supplementary Data **1**  Supplementary data 1

Genes (7): NEK1, RELB, RHOQ, RTTN, SKIC8, SPTLC1, TEPSIN
Column: 42003_2023_5676_MOESM4_ESM.xlsx-Fig_2h_and_2i-Unnamed_87
Caption: Numerical source data for all charts and graphs can be found in Supplementary Data **1**  Supplementary data 1

Genes (7): ABHD17A, CEP20, CTDNEP1, H2AC8, KRT10, MAP2K2, TMEM147
Column: 42003_2023_5676_MOESM4_ESM.xlsx-Fig_2h_and_2i-Unnamed_88
Caption: Numerical source data for all charts and graphs can be found in Supplementary Data **1**  Supplementary data 1

Genes (9): ERC1, GATB, HOXC10, ISL1, MTUS1, MYBL2, MZF1, PPAN, TPRKB
Column: 42003_2023_5676_MOESM4_ESM.xlsx-Fig_2h_and_2i-Unnamed_89
Caption: Numerical source data for all charts and graphs can be found in Supplementary Data **1**  Supplementary data 1

Genes (9): CCDC77, LLPH, MRE11, MYO9B, RBM39, RELB, RTCB, TERF1, TRIM37
Column: 42003_2023_5676_MOESM4_ESM.xlsx-Fig_2h_and_2i-Unnamed_90
Caption: Numerical source data for all charts and graphs can be found in Supplementary Data **1**  Supplementary data 1

Genes (9): EHBP1, H2AC20, IMP4, ISL1, MPHOSPH9, NARS2, NXT1, PIGH, SKIC8
Column: 42003_2023_5676_MOESM4_ESM.xlsx-Fig_2h_and_2i-Unnamed_91
Caption: Numerical source data for all charts and graphs can be found in Supplementary Data **1**  Supplementary data 1

Genes (8): CCDC77, DDX28, JAZF1, KRT10, PSME2, RTTN, SPTLC1, TARBP2
Column: 42003_2023_5676_MOESM4_ESM.xlsx-Fig_2h_and_2i-Unnamed_92
Caption: Numerical source data for all charts and graphs can be found in Supplementary Data **1**  Supplementary data 1

Genes (8): CEP20, H2AZ1, IGF1R, MAP2K2, NXT1, STAT5A, TNNT2, TPRKB
Column: 42003_2023_5676_MOESM4_ESM.xlsx-Fig_2h_and_2i-Unnamed_93
Caption: Numerical source data for all charts and graphs can be found in Supplementary Data **1**  Supplementary data 1

Genes (8): FABP5, GATB, MTUS1, RHOQ, RTTN, TERF1, TMEM230, WRAP73
Column: 42003_2023_5676_MOESM4_ESM.xlsx-Fig_2h_and_2i-Unnamed_94
Caption: Numerical source data for all charts and graphs can be found in Supplementary Data **1**  Supplementary data 1

Genes (8): ABHD17A, CEP20, CIAO2A, LLPH, MYCN, NARS2, PTMA, TRIM37
Column: 42003_2023_5676_MOESM4_ESM.xlsx-Fig_2h_and_2i-Unnamed_95
Caption: Numerical source data for all charts and graphs can be found in Supplementary Data **1**  Supplementary data 1

Genes (8): EHBP1, JAZF1, MTUS1, PPAN, SCLT1, SKIC8, SLC25A26, TEPSIN
Column: 42003_2023_5676_MOESM4_ESM.xlsx-Fig_2h_and_2i-Unnamed_96
Caption: Numerical source data for all charts and graphs can be found in Supplementary Data **1**  Supplementary data 1

Paper: PMC10724242 (part 1 of 2)
